Gene lists read by software from the paper's tables and supplementary files (Rummagene). Names were converted to human gene symbols, whatever the organism studied; row order is not kept.

Genes (50): ABL1 AKT1 ALK APC ATM BRAF CDH1 CDKN2A CSF1R CTNNB1 EGFR ERBB2 ERBB4 EZH2 FBXW7 FGFR1 FGFR2 FGFR3 FLT3 GNA11 GNAQ GNAS HNF1A HRAS IDH1 IDH2 JAK2 JAK3 KDR KIT KRAS MET MLH1 MPL NOTCH1 NPM1 NRAS PDGFRA PIK3CA PTEN PTPN11 RB1 RET SMAD4 SMARCB1 SMO SRC STK11 TP53 VHL
Column: oncotarget-07-14394-s002.xls-Supplementary_Table_1-Whole_cohort

Genes (5): CSF1R FGFR3 KDR MET TP53
Column: oncotarget-07-14394.nxml--Gene
Caption: are presented in Supplementary Table S1. The most frequent non-synonymous GVs identified were TP53 p.P7**2**  Main genetic variations identified in prostate cancer patientsCSF1RFGFR3KDRMETTP53

Paper: PMC4924723
